Paper: PMC12482213
Gene lists read by software from the paper's tables and supplementary files (Rummagene). Names were converted to human gene symbols, whatever the organism studied; row order is not kept.

Column: 12865_2025_761_MOESM2_ESM.docx-7-Table_S8_List_of_genetic_mutations_and_associated_clinical_manifestations_in_thrombocytopenic_patients_2
Genes (19): ADA, BTK, CD27, CD3D, CD3E, CD40LG, DCLRE1C, IL2RG, LRBA, MSN, NFKB1, NHEJ1, PIK3CD, PMS2, PNP, RAC2, RAG1, RFXANK, TNFRSF13C
